Paper: PMC4820692
Gene lists read by software from the paper's tables and supplementary files (Rummagene). Names were converted to human gene symbols, whatever the organism studied; row order is not kept.

Column: srep23709-s4.xls-538_miRNA-mRNAs_by_in_silico-Supplementary_Table_S5
Caption: Supplementary Table S5
Genes (40): DYNC2H1, ROCK1, ELOVL2, MAPK1, NSF, LDLR, ACSL1, ATG7, CAV2, RAB32, MGLL, GLUD1, SNAP23, STX5, SOCS3, INSIG2, PRKAA1, PTEN, PPARA, ABCA1, FOXA2, FADS2, CEBPA, ANXA5, NFKB1, PRKAA2, FADS1, PPARG, GOT1, ACLY, PRKAB1, ELOVL5, CAV1, IRS1, IRS2, AHR, DERL1, AKT2, GK, FOXO1

Column: srep23709-s3.xls-PPI_single_dose-Supplementary_Table_S4
Caption: Supplementary Table S4
Genes (40): ANXA6, PPARA, ACAT1, PRKAA1, ABCA1, VIM, TSC2, ANGPTL4, ACSL1, PPARG, MAPK9, FADS1, ANXA5, TLR4, NFKB1, STAT3, FADS2, LDLR, SOCS2, IRS1, CPT2, CAV1, ELOVL5, FAS, PRKAB1, TGFB1, GLUD1, MGLL, ELOVL2, HNF4A, FOXA2, SREBF1, FOXO1, GK, AKT1, ANXA2, ACSL3, IL6, SOCS3, IRS2

Column: srep23709-s3.xls-PPI_single_dose-Unnamed_1
Caption: Supplementary Table S4
Genes (33): LDLR, PNPLA3, FADS1, ELOVL5, NFKB1, IL6, FADS2, AHR, PPARG, ANXA5, ACLY, ANGPTL4, AKT1, VIM, STAT3, ACSL3, HNF4A, CAV1, IRS2, SOCS2, SOCS3, IRS1, CAV2, PPARA, PRKAB1, MAPK1, INSIG2, TGFB1, SREBF1, MAPK9, MGLL, TSC2, ACSL1

Column: srep23709-s3.xls-PPI_repeat_dose-Supplementary_Table_S4
Caption: Supplementary Table S4
Genes (43): PPARA, SOCS2, ELOVL2, IRS2, ANXA5, PRKAA1, MAPK9, HNF4A, VIM, ARG1, GK, ACSL3, AKT2, FADS2, STAT3, FAS, IL18, SREBF1, ELOVL5, CPT2, ANXA6, ANGPTL4, NSF, PTEN, ACSL1, SNAP23, IRS1, CAV1, LCAT, NFKB1, DGAT1, DYNC2H1, FADS1, SCAP, ACAT1, FOXA2, MGLL, LDLR, ABCA1, ANXA2, ROCK2, TGFB1, FOXO1

Column: srep23709-s3.xls-PPI_repeat_dose-Unnamed_1
Caption: Supplementary Table S4
Genes (35): DGAT1, FADS2, MAPK1, SREBF1, TGFB1, ANXA5, HNF4A, FADS1, IRS1, ACSL3, VIM, ACLY, FOXO1, PNPLA3, NFKB1, DYNC1H1, SNAP23, SOCS2, IRS2, LCAT, LDLR, STAT3, ROCK2, CAV1, PRKAB1, ANGPTL4, MGLL, PTEN, ACSL1, SCAP, PPARA, ELOVL5, IL18, INSIG2, CAV2

Column: srep23709-s2.xls-repeatdown-Unnamed_1
Caption: Supplementary Table S3
Genes (51): FADS1, AKT2, FOXA2, ROCK1, VIM, ELOVL5, SREBF1, TGFB1, ANXA5, AGPAT2, AHR, PRKAB1, CAV2, ELOVL2, IRS1, CPT2, ACSL3, NSF, IL18, CAV1, NR1H3, ARG1, PRKAA2, ABCA1, ACSL1, HNF4A, FABP7, NR5A2, GK, MGLL, PNPLA3, ACAT1, FITM2, ANXA2, GOT1, ANGPTL4, LDLR, ROCK2, LCAT, PTEN, NR1I2, ATG7, CEBPA, INSIG2, IRS2, MAPK9, RAB32, FADS2, ACLY, SOCS2, FOXO1

Column: srep23709-s2.xls-repeatup-Unnamed_1
Caption: Supplementary Table S3
Genes (49): SNAP23, FADS2, ATG7, NFKB1, AHR, STAT3, ROCK2, PNPLA3, ERLIN1, ANXA5, DYNC2H1, INSIG2, ARFGAP1, PRKAA1, RAB32, MAPK1, ANXA2, CAV2, MAPK9, CPT2, ABCA1, ANGPTL4, LDLR, DGAT1, IRS2, ANXA6, GK, FITM2, SOCS2, SCAP, DYNC1H1, UGCG, FOXO1, ACLY, ELOVL2, AGPAT3, FABP7, HNF4A, SREBF1, PPARA, FLOT1, FOXA2, VIM, NSF, ACSL3, TGFB1, ACAT1, GOT1, FAS

Column: srep23709-s2.xls-singledown-Unnamed_1
Caption: Supplementary Table S3
Genes (45): CEBPA, HNF4A, IRS2, RAB32, FOXA2, SOCS2, GK, LDLR, ABCA1, TSC2, AHR, GLUD1, ACSL1, NR1I2, FABP7, PPARA, FLOT1, AGPAT2, PRKAB1, FADS2, CAV1, ANGPTL4, ELOVL5, INSIG2, DYNC1H1, ACAT1, NR5A2, ANXA2, TLR4, CAV2, SREBF1, FADS1, PPARG, MAPK9, PRKAA2, PNPLA3, MGLL, ACLY, FOXO1, VIM, NR1H3, GOT1, ACSL3, IRS1, ELOVL2

Column: srep23709-s2.xls-singleup-Unnamed_1
Caption: Supplementary Table S3
Genes (44): AGPAT2, PPARA, MAPK1, ANXA5, TGFB1, SOCS2, PRKAA1, AHR, SOCS3, ERLIN1, AGPAT3, STAT3, GOT1, FOXA2, STX5, ACLY, CEBPA, ARFGAP1, LDLR, FABP7, HNF4A, CAV2, VIM, UGCG, IRS1, IRS2, ANXA6, DYNC1H1, FAS, CPT2, IL6, ANXA2, NR1I2, INSIG2, FOXO1, DERL1, ATG7, RAB32, PPARG, NFKB1, AKT1, FLOT1, ANGPTL4, NR5A2

Column: srep23709-s2.xls-hsa-miR-335-Supplementary_Table_S3
Caption: Supplementary Table S3
Genes (10): FADS2, PNPLA3, LDLR, FADS1, FOXA2, ACSL3, ACSL1, FOXO1, SREBF1, INSIG2

Column: srep23709-s2.xls-hsa-miR-335-Unnamed_1
Caption: Supplementary Table S3
Genes (12): SREBF1, LDLR, PNPLA3, FOXA2, UGCG, INSIG2, AGPAT3, FADS2, MAPK1, ACSL3, FOXO1, PPARA

Column: srep23709-s2.xls-hsa-miR-335-Unnamed_2
Caption: Supplementary Table S3
Genes (12): SREBF1, ACSL3, TLR4, PNPLA3, FOXO1, FADS1, PPARA, ACSL1, FOXA2, INSIG2, LDLR, FADS2

Column: srep23709-s2.xls-hsa-miR-335-Unnamed_3
Caption: Supplementary Table S3
Genes (9): AGPAT3, INSIG2, IL6, FOXA2, LDLR, PPARA, FOXO1, UGCG, MAPK1
